Paper: PMC10081251
Gene lists read by software from the paper's tables and supplementary files (Rummagene). Names were converted to human gene symbols, whatever the organism studied; row order is not kept.

Column: nihpp-2023.03.28.534295v1.nxml--Unnamed_0
Caption: CTNNB1 (β-catenin), are robustly expressed in CNON to support both canonical and non-canonical signaling (**Table 5**)  Expression of Wnt- and Notch- pathways genes in CNON (SEP036), the MC cluster of MT (SEP310), cluster 9 (CS14_3) of embryonic brain and bulk CNON (average Transcripts per Million transcripts from 255 CNON samples)Notch pathwayNOTCH2NOTCH3JAG1PSEN1PSEN2PSENENAPH1AADAM17HES1WNT pathwayWNT5AWNT5BWNT6ROR2LRP5LRP6AXIN1AXIN2FZD1FZD2FZD3FZD4FZD5FZD6FZD7FZD8CTNNB1SFRP1SFRP2
Genes (28): ADAM17 APH1A AXIN1 AXIN2 CTNNB1 FZD1 FZD2 FZD3 FZD4 FZD5 FZD6 FZD7 FZD8 HES1 JAG1 LRP5 LRP6 NOTCH2 NOTCH3 PSEN1 PSEN2 PSENEN ROR2 SFRP1 SFRP2 WNT5A WNT5B WNT6
